Paper: PMC13607156
Source: Rummagene, which extracts columns of genes from supplementary tables. Genes are given as human symbols even where the study used another organism, and not in the table's order.

Column: v1.xml-Table_13-Factor_Gene
Genes (5): NES HGF FGFR1 EGF FGFR3

Column: v1.xml-Table_14-Gene
Genes (8): NGF GDNF IGF1 EGF PGF NES HGF FGF2
